Paper: PMC5585308
Gene lists read by software from the paper's tables and supplementary files (Rummagene). Names were converted to human gene symbols, whatever the organism studied; row order is not kept.

Column: 429_2017_1389_MOESM6_ESM.xlsx-miR143_targets-mRNA
Caption: Supplementary material 6 (XLSX 18 KB)
Genes (35): BBC3, SLC35F1, DLG3, LMO4, MEX3B, CACHD1, MSL1, ST8SIA4, NPR3, HTR2A, TPM3, SLC37A2, METTL23, RNF152, SMNDC1, THRA, TTLL3, POLR3H, CALCOCO1, MIX23, MDGA1, SOX5, CREB5, FOSL2, PPP2R3A, UNC5A, SACK1F, NRG2, LANCL3, SPRY3, TERT, FBXO46, KRAS, KCNH8, CLASP2

Column: 429_2017_1389_MOESM6_ESM.xlsx-miR219_targets-mRNA
Caption: Supplementary material 6 (XLSX 18 KB)
Genes (27): TNRC18, FURIN, MAPK1IP1L, CDYL2, MAPKBP1, FADS2, AKAP12, AKAP13, REST, MKNK2, LPP, TCF12, ZBTB7C, ARHGEF12, AFAP1L2, BTBD7, NEK6, ROBO1, RHOQ, KLF3, SLC31A1, CDH3, PCDH19, UBASH3B, RBMS1, PDGFRA, AFF4
